Paper: PMC8828882
Source: Rummagene, which extracts columns of genes from supplementary tables. Genes are given as human symbols even where the study used another organism, and not in the table's order.

Column: 41467_2022_28431_MOESM3_ESM.xlsx-Supplementary_Fig7-Supplemental_Fig_7
Genes (10): PEX5L, KCNN2, CACNA1B, CACNA1C, HCN1, KCNA1, KCNH1, TRPC4, KCNC2, KCNC1
